Gene lists read by software from the paper's tables and supplementary files (Rummagene). Names were converted to human gene symbols, whatever the organism studied; row order is not kept.

Genes (6): ATG5 IL6 GAPDH TCEAL1 ATG7 GADD45A
Column: 41419_2021_Article_3592.nxml--Target_gene
Caption: lack of degradation were determined by OD 260/280 absorbance measurements. cDNA was synthesized from **1**  Oligonucleotide sequences used to detect the expression of reported target genesATG7ATG5ATG8GADD45GAPDHIL6p21p16

Paper: PMC7994839
